Paper: PMC12081513
Gene lists read by software from the paper's tables and supplementary files (Rummagene). Names were converted to human gene symbols, whatever the organism studied; row order is not kept.

Column: 43591_2025_126_MOESM1_ESM.pdf-0-Gene
Genes (11): ACTB B2M CCL2 CXCL1 CXCL8 IL1A IL1B PPIA RPL13A SOD1 SOD2
